Paper: PMC9219160
Gene lists read by software from the paper's tables and supplementary files (Rummagene). Names were converted to human gene symbols, whatever the organism studied; row order is not kept.

Column: 13073_2022_1071_MOESM4_ESM.xlsx-Garcinol_vs_Oleic_DEG-gene_id
Caption: acid-supplemented IHH cells compared to those grown in control media (Additional file 2: Fig S**4**)  Additional file 4. RNAseq DEG and GSEA
Genes (678): FRMD4A, ATP6V1E2, CXXC5, EAF1, GLS2, ADAT1, PEX3, WDR19, SQLE, UNC5B, SMCR8, SLC2A10, POLR1G, MAGEF1, RMND5A, THAP10, OSGIN2, GJA1, ABCF1, RARA, ZNF773, GALNT15, TRIM38, OSBPL11, SV2A, TMEM158, TAF13, CCNT1, TCF3, CASP3, RPL36, ADSS2, SMARCE1, TGFB2, SP110, U2AF2, CEBPD, AKAP12, EMC6, CHADL, GCNA, SAR1B, DKK1, CCNG2, AGTRAP, AOC2, TBC1D2, TRA2A, SRSF7, TTC39B, FANCB, SLC25A4, TMEM47, PHLDA1, GADD45B, TCEAL9, SIRAL1, ZNF440, PLCXD3, DNAJB12, SPATC1L, IFIT3, JUNB, EIF4EBP1, FOS, TRMT5, PAK1IP1, MED13, STX4, MYC, ZFP36L1, INPP5D, RSKR, RASL10A, CRYBG3, NSF, PRP4K, CDKN2B, SENP5, SRRT, PMM1, NHERF1, TRPV1, ALKBH6, PCSK7, SNRNP48, ANP32B, ACTRT2, SMTN, SALL2, NDST1, ZC3H6, ABCA1, WDR74, IFT74, TMEM40, MRNIP, GK5, STX12, KLF4, TPM2, GAREM2, TFE3, DHRS2, INAVA, TRIM36, SPRING1, HAP1, IP6K3, BEND3, CXCL2, BNIP5, BAIAP3, BCAR3, SLC1A4, ELFN2, PHPT1, H3C13, NOL7, ACAA1, HELB, TTBK2, ID1, HNRNPR, PAXX, ATG7, HERPUD1, IL33R, PPL, PCBP1, CENPU, NOP16, GPATCH2L, GFUS, LTB4R, MED23, PIK3CA, RGS5, UBR2, HMGA2, ZFTRAF1, ASTL, NFKBIZ, FANCM, RPS27, ZC3H12A, RAPGEF2, FBLIM1, TEAD2, PDSS2, ANKRD1, PCSK6, TXNIP, IGFALS, KNOP1, DOP1A, TMEM263, CROT, KLF6, DLC1, WDR37, ADAM8, ZFC3H1, CITED2, FAM107B, SMIM14, MTBP, NUBP1, PIK3R3, STIM2, SLX9, BEND6, ZRANB1, DUSP1, TNIP1, CDCA2, C2, NRARP, C21orf91, SNX16, TOP1MT, NUB1, CNTFR, WWC1, AOC3, FMR1NB, DUSP23, KCNH1, RHBDL1, RPP25, PATZ1, SNAPC1, RPL28, LRFN1, COL1A1, RPS24, EPB41L5, KLF2, FAM170A, REST, FRG2, CHCHD7, PTPRE, HNRNPD, SYNJ1, MPP3, NDUFB10, IDNK, TICAM1, TENT5C, ZFP36L2, MARCO, ZNF469, IER3, IRF2BP2, ARHGEF12, FJX1, MYBBP1A, MMP19, PDE4DIP, INPP5J, PPM1K, IFT46, WDR47, RPP14, TNFRSF10D, RING1, TMEM97, LENG1, PRKAA2, NDUFB4, RIC8B, SSC5D, H2BC5, TRAPPC11, NMB, ITGB4, SGK1, EHBP1L1, SERBP1, SEMA6B, MAML2, ARAF, PAIP2B, OR5B12, AP1AR, RAB3IL1, NBPF1, NBPF11, PAG1, HNRNPUL1, NPIPA9, C1orf52, DDX46, CFDP1, BCL9L, ARIH1, PCGF1, CLBA1, ZCCHC14, EFNA4, ZNF419, NUP62, ALKBH2, FHL3, ZNF451, ALS2, DEXI, BCL2L1, PLXNA2, RETREG1, PUM3, EHD2, CHML, UQCC5, HIGD1B, FN3K, REPIN1, TRAPPC13, ZSCAN5B, CSRNP2, TEDC2, COX8A, THBD, APAF1, DISP1, BTAF1, RNF24, TTLL3, EDN2, NEK1, CSTF3, FUT5, CEP43, PFDN2, JUND, SMC3, DMTF1, AHDC1, PES1, TRABD2A, DRP2, EMC7, PLEKHO2, EFCAB12, SPRY4, IFI27L1, CLK1, INHBA, LIN52, TFRC, FKBP11, STIL, EIF4G1, NDUFAF3, DNASE1L2, ZNF432, PHC2, TRAM2, PIGF, TMEM236, IER5L, PPP1R3A, HDGF, SLC30A1, ANKRD36B, CD2, PPFIA4, KLHL28, RGPD8, BARD1, MLLT1, ZDHHC11, SHB, BSN, POGLUT2, HNRNPH2, NXF3, MRPL36, FAM20A, FBXL17, TLR4, CNNM4, ZBTB4, TMEM87B, DQX1, EID2, RAP1GAP2, CCBE1, SGF29, AVL9, LURAP1L, BRICD5, C8orf76, ERVK3-1, H4C9, CCN2, CBFA2T2, CFL1, GSK3A, CYLD, ARL2, GEN1, ZC3H4, MFAP3L, SMIM9, THRA, ERRFI1, VENTX, PAQR6, RB1CC1, RBM48, EFR3B, NBDY, SLX1B, TSC1, CCDC88C, KAT5, SERPINE1, IL7R, XPNPEP3, DUSP5, ACBD7, SNX11, THBS1, PLAG1, HERC6, TXN2, RDH5, WDR91, WSB1, CLMP, ARHGEF26, GCSAM, PLEK2, RPS27A, ASNS, H2AC13, ETV5, CDC42EP3, AREG, WIZ, UBL4A, ZNF593, ERN1, GP2, UBAP1L, OASL, LRRC20, EDN1, LOC102723996, MRGBP, RASD2, MINDY3, GAN, BLOC1S1, FOXL1, CHI3L1, PLIN2, ZBTB1, CCDC106, SSBP4, DCP1A, NPAS2, MERTK, C17orf114, PLCXD2, JADE2, ZC3HAV1, RPL35, ZBTB2, RFWD3, CAPN5, CTC1, NUDT16, RGS19, ZMYND8, MRPL12, CTIF, TNFRSF1A, OR2W3, PHKG2, MEIKIN, FKBP2, PCIF1, IGF2BP2, ZBTB48, TRIB1, SART1, TEKTIP1, NEK6, SIK2, MT1X, ARRDC4, MINDY2, ID3, MRPL20, TNRC6C, EFNA2, CCDC124, SLC30A4, LARP1, IRAK4, ATIC, HES1, LAMA1, DNHD1, SAT1, LMCD1, ABCC3, ZNF654, TM4SF1, MARCHF9, GRHL1, ITGA3, ROR2, RBFA, CTSL, DOK3, JUN, TNS3, SCAF1, SLIRP, MAP2K7, C1RL, STC2, LTBR, UBXN4, MED11, SNTB2, NAMPT, MLST8, RRBP1, MRPL24, IDH1, CDKN2AIP, KRT7, FBXL12, DENND2D, H1-4, CDKL5, ZNF564, OLAH, IFIT1, SAA1, MTX1, ABHD17C, RNFT1, CDC42EP1, RPL36AL, PPP1R13L, AGO3, MUC1, CSNK1G1, CNEP1R1, KRT80, NR2F2, KCND1, CCN1, RNF19A, SLC31A1, TSEN2, OLIG2, GREM1, LGALS3BP, NDUFB5, CD177, TGIF1, KLHL25, IFIT2, SVIL, IER2, RHOB, STRN4, SLC1A1, H4C5, SLC22A15, DKC1, CAVIN4, PTPN2, ISOC1, STK4, RAB23, ATAD2B, NCEH1, RORC, PEX1, GPR18, KLHL15, ABLIM3, FOXC2, CIDEB, ADRA2B, TIGD3, CCDC86, KLHL42, EEF1AKMT4, PRR13, TFAP4, NOP58, TRIP6, RC3H1, LMAN2, RAB36, MYL6, CCP110, EPSTI1, G0S2, PLP2, SLC2A4RG, FGFR3, ST3GAL3, CACNG4, FOXQ1, ST3GAL1, LRRC57, SZT2, DENND2C, LDLR, SELENOH, PRSS23, GDF15, COG3, MTA3, PROSER2, GNAZ, DNAI7, CPNE2, BRSK1, HNRNPDL, CDON, CMTM1, EVI5L, IRS1, SIKE1, IQANK1, DGCR6, KHDC4, CAPN7, SOX18, PRKAB2, CSF1, PLAT, ATOSA, RAB22A, TRAPPC6B, TMEM185A, APPBP2, RC3H2, BAIAP2, GSDMB, CFAP53, BNIPL, ZNF181, LSM1, TUBE1, GNL3, BHLHE40, DND1, DUSP6, YBX3, JAKMIP3, CNKSR3, NUPR1, KDSR, SERPINA7, CHST10, GFY, NFYA, INO80C, WDR43, ZSWIM6, BTRC, IDH3G, ZNF628, TGM2, NBPF26, DDIT4, AIMP2, EIF4EBP2, ELOVL1, ZNF789, CADM1, TRAPPC10, VMP1, KCNJ14, PLAU, HPS3, GLE1, NDUFB8, GSKIP, PDGFA, DESI2, STK17A, INIP, KLF11, RIOX2, DDIAS, RRS1, MXD1, RIPOR2, TPPP3, VEGFA, LTB4R2, ANXA3, NDUFV2, NOP53, SSH1, RALGAPB, CEBPB, ZDHHC11B, KPNA4, KLHL40, PDGFB, SIRT1, MAGED1, H3C11, BCL7A

Column: 13073_2022_1071_MOESM4_ESM.xlsx-Garcinol_vs_Oleic_DEG-gene_name
Caption: acid-supplemented IHH cells compared to those grown in control media (Additional file 2: Fig S**4**)  Additional file 4. RNAseq DEG and GSEA
Genes (675): DKC1, PAIP2B, FOXL1, TRIM36, NCEH1, FOXC2, RBFA, CFAP53, NAMPT, PLAU, GSKIP, TENT5C, HDGF, RGS19, MUC1, CIDEB, CFL1, JAKMIP3, KLHL15, NEK1, PIGF, CITED2, CDKL5, LAMA1, KHDC4, EDN1, SLC22A15, RPP14, RIC8B, HNRNPDL, ZFP36L2, STK17A, ARIH1, ZNF564, NHERF1, ZNF628, CASP3, DHRS2, RASD2, LGALS3BP, DLC1, MXD1, RSKR, TGM2, LTBR, SLC2A4RG, WWC1, CTIF, JADE2, FMR1NB, THBD, RAPGEF2, WDR19, ZNF432, NR2F2, IFIT3, FUT5, ABCC3, ZC3H4, CHCHD7, SAR1B, SZT2, NUPR1, RIPOR2, IDH1, CD177, COL1A1, CACNG4, PHLDA1, THRA, CLK1, H4C9, STIM2, SQLE, MED11, SPRING1, XPNPEP3, NDUFB5, LIN52, SP110, RING1, LRRC20, CADM1, FANCM, FGFR3, ERN1, TTBK2, EPB41L5, MARCO, HES1, IQANK1, CSRNP2, NUP62, TMEM40, SNRNP48, ID3, KAT5, FRMD4A, GPR18, BSN, PRP4K, TICAM1, PHPT1, CBFA2T2, MRNIP, SLC2A10, ASNS, RMND5A, TXN2, HPS3, IDH3G, GAREM2, PLAT, NBDY, TFRC, TMEM236, TXNIP, PROSER2, ZNF181, MRPL12, DEXI, SLX9, SIRAL1, MRPL36, SIK2, CLBA1, RGPD8, ZDHHC11, ABLIM3, NMB, CDC42EP1, DCP1A, NOP16, PMM1, SERPINA7, CENPU, KPNA4, ZBTB1, CPNE2, SMTN, RNF19A, SPRY4, MRGBP, GK5, RPS27A, FJX1, ZNF593, ACTRT2, RPL36AL, TCEAL9, REPIN1, CTSL, STX4, KRT80, SGF29, SALL2, ZMYND8, TLR4, RPL36, ATIC, H3C11, NSF, ABCF1, TBC1D2, PHKG2, HELB, LTB4R, APPBP2, EID2, IFI27L1, AREG, ELFN2, KLHL25, ZC3H6, INAVA, RALGAPB, PTPN2, EIF4EBP1, DNHD1, H3C13, GSK3A, COX8A, LDLR, EFNA4, CEBPD, NBPF26, MTBP, ANP32B, HIGD1B, EPSTI1, KCNH1, KLHL28, NFKBIZ, SOX18, SV2A, AGTRAP, IFIT2, ZRANB1, BCL2L1, CSTF3, KRT7, NBPF1, TNFRSF1A, TSC1, TNIP1, C1orf52, IFT46, OSBPL11, SLC30A1, WDR43, EEF1AKMT4, ST3GAL3, HNRNPUL1, PPP1R13L, DISP1, INIP, EDN2, MINDY2, WIZ, CD2, G0S2, ADAM8, ASTL, TFAP4, FN3K, MTA3, RC3H2, MLST8, PTPRE, PFDN2, NOL7, LURAP1L, TRIP6, HNRNPR, SPATC1L, TRABD2A, SERPINE1, IRAK4, TRAPPC11, ERRFI1, TFE3, GRHL1, UBR2, DNAJB12, ZC3HAV1, SMC3, ANXA3, MRPL20, MERTK, ABHD17C, ADSS2, CCDC86, HNRNPD, SMCR8, MRPL24, BCAR3, CFDP1, ID1, SIRT1, PAG1, ZFC3H1, PRKAA2, ATP6V1E2, MAP2K7, GJA1, PATZ1, PAK1IP1, PLEK2, RNF24, CSNK1G1, CNNM4, NDUFB8, CHADL, ZSCAN5B, FAM107B, TMEM97, RC3H1, TOP1MT, KCND1, OR2W3, GFUS, NOP53, PLEKHO2, GLS2, OLAH, TIGD3, EAF1, PDSS2, AOC2, KLHL42, STX12, TTC39B, SERBP1, TRAPPC13, TM4SF1, CCDC88C, DNAI7, HMGA2, DNASE1L2, TEDC2, U2AF2, OR5B12, DND1, RIOX2, ANKRD1, TMEM263, NPAS2, ZBTB2, MYC, KLHL40, JUNB, CCDC124, ATAD2B, DENND2D, ISOC1, STRN4, STC2, OLIG2, SLX1B, BNIP5, ZNF469, PDE4DIP, EFR3B, SMIM14, TRAPPC6B, VMP1, IER5L, RHOB, PLCXD2, POLR1G, KLF4, BRSK1, RAB23, DDIT4, UQCC5, BRICD5, ALKBH2, RB1CC1, SYNJ1, ROR2, CAVIN4, JUND, CDC42EP3, CDKN2B, SMARCE1, KLF2, PCGF1, ADAT1, TSEN2, PLP2, REST, NOP58, HAP1, CDKN2AIP, PAQR6, MED23, PCIF1, TRMT5, TRAPPC10, ZNF451, CLMP, CTC1, NDST1, MLLT1, TRA2A, SSC5D, CNKSR3, RAP1GAP2, BEND6, KLF11, TUBE1, FOS, TMEM87B, PEX3, TRPV1, LMAN2, TCF3, ARHGEF12, MAML2, ALKBH6, GLE1, HNRNPH2, ZCCHC14, EIF4G1, ZSWIM6, PLCXD3, INO80C, ARAF, C21orf91, PPP1R3A, LENG1, AVL9, BARD1, ELOVL1, MYL6, GREM1, RFWD3, DKK1, THBS1, GFY, PRSS23, JUN, GCNA, CROT, CXXC5, GP2, BAIAP3, CHST10, WDR47, IGF2BP2, CCNG2, OSGIN2, BAIAP2, IDNK, ZNF654, DUSP1, FBXL17, STIL, MPP3, RBM48, RPS24, IFIT1, SLIRP, EFCAB12, LSM1, SLC25A4, ZNF789, EMC7, TNS3, ATG7, BLOC1S1, VEGFA, FKBP11, DOP1A, GADD45B, RDH5, PPFIA4, AP1AR, NDUFV2, ITGB4, GSDMB, TRAM2, PLAG1, NDUFB10, CNEP1R1, FBLIM1, CDON, RRBP1, TAF13, PCSK6, RHBDL1, ABCA1, IRF2BP2, H2AC13, ANKRD36B, H1-4, ARHGEF26, RAB3IL1, NBPF11, SRSF7, CMTM1, ERVK3-1, PUM3, MYBBP1A, GNAZ, IER2, DESI2, ST3GAL1, CAPN7, SLC31A1, OASL, ALS2, LMCD1, PES1, WDR37, DUSP5, SELENOH, CHI3L1, IER3, NEK6, UNC5B, KCNJ14, DUSP6, CXCL2, BTAF1, HERPUD1, ITGA3, EIF4EBP2, MMP19, TTLL3, SIKE1, IP6K3, ZFP36L1, FRG2, BEND3, CRYBG3, TEAD2, SHB, CAPN5, PPM1K, ARL2, HERC6, CCBE1, TGIF1, TMEM158, LRRC57, IGFALS, GEN1, EVI5L, FAM20A, ZNF773, UBL4A, SSH1, SART1, DUSP23, AGO3, ZFTRAF1, FANCB, SNX11, SRRT, YBX3, NUB1, EHBP1L1, MINDY3, DDIAS, MEIKIN, SLC30A4, ZBTB48, POGLUT2, NDUFB4, PLIN2, CHML, LTB4R2, MED13, CEP43, IL7R, TNFRSF10D, BHLHE40, ACBD7, CEBPB, DENND2C, SNX16, C8orf76, SLC1A4, GPATCH2L, CCN1, WDR91, SVIL, PCSK7, ACAA1, ETV5, TRIB1, BTRC, MTX1, RPP25, TRIM38, TEKTIP1, NUBP1, AKAP12, COG3, ZDHHC11B, SMIM9, NRARP, PHC2, EHD2, NUDT16, ADRA2B, BCL9L, INPP5D, GALNT15, CSF1, KNOP1, TPM2, ZNF419, GDF15, CCP110, RETREG1, DQX1, AHDC1, RAB36, RAB22A, UBAP1L, SNAPC1, WDR74, SAT1, RPL35, SENP5, EFNA2, TGFB2, MAGEF1, C2, RNFT1, PDGFA, WSB1, CCN2, FHL3, PRR13, PLXNA2, CASP12, H2BC5, BNIPL, TMEM47, TNRC6C, CCDC106, SSBP4, GNL3, TMEM185A, C1RL, H4C5, THAP10, APAF1, FOXQ1, TPPP3, PPL, H2AC19, STK4, IRS1, INPP5J, KDSR, FAM170A, NXF3, ATOSA, RGS5, CYLD, MT1X, NDUFAF3, RASL10A, DRP2, NFYA, CDCA2, CCNT1, INHBA, LARP1, RRS1, IFT74, ZNF440, GCSAM, RORC, KLF6, DOK3, PDGFB, ZC3H12A, SAA1, FBXL12, PCBP1, BCL7A, PRKAB2, RPS27, FKBP2, SNTB2, PIK3R3, EMC6, PIK3CA, RPL28, RARA, MFAP3L, GAN, DDX46, PAXX, DMTF1, LRFN1, PEX1, ZBTB4, SCAF1, UBXN4, SLC1A1, CNTFR, VENTX, IL33R, ARRDC4, SGK1, SEMA6B, MAGED1, AIMP2, AOC3
